Source: Rummagene, which extracts columns of genes from supplementary tables. Genes are given as human symbols even where the study used another organism, and not in the table's order.

Genes (42): MS4A4A IL17A CD79A CD3E HLA-DPB1 KIR2DL4 HLA-DPA1 HLA-DQB1 CD3D STAT4 BCL6 CCR8 VSIG4 STAT6 CCR7 KIR3DL3 HLA-DRA IL13 KIR3DL2 KIR2DL1 STAT3 CD163 KIR2DL3 STAT5A CD8B CD86 GATA3 FOXP3 CD68 CD8A LAG3 KIR2DS4 CTLA4 CD19 GZMB CCL2 IRF5 STAT5B KIR3DL1 STAT1 IL10 CD2
Column: bsr-41-bsr20203459.nxml--Biomarkers
Caption: CXCL10 expression and a number of immune markers was further evaluated. As shown in **Table 2**  Correlation analysis between CXCL10 and gene biomarkers of immune cells in THCA (TIMER)CD8ACD8BCD3DCD3ECD2CD19CD79ACD86CD115(CSF1R)CCL2CD68IL10INOS (NOS2)IRF5COX2(PTGS2)CD163VSIG4MS4A4ACD66b (CEACAM8)CD11b (ITGAM)CCR7KIR2DL1KIR2DL3KIR2DL4KIR3DL1KIR3DL2KIR3DL3KIR2DS4HLA-DPB1HLA-DQB1HLA-DRAHLA-DPA1BDCA-1(CD1C)BDCA-4(NRP1)CD11c (ITGAX)T-bet (TBX21)STAT4STAT1IFN-g (IFNG)TNF-a (TNF)GATA3STAT6STAT5AIL13BCL6STAT3IL17AFOXP3CCR8STAT5BTGFb (TGFB1)PD-1 (PDCD1)CTLA4LAG3TIM-3 (HAVCR2)GZMB

Paper: PMC7791606
